Paper: PMC8997886
Source: Rummagene, which extracts columns of genes from supplementary tables. Genes are given as human symbols even where the study used another organism, and not in the table's order.

Column: cells-11-01190.nxml--TRPM_Channels_Ion_Influx_Characteristics
Caption: currents through the pore and/or by phosphorylating downstream proteins via its enzymatic domain [3,10]. **Table 1**  TRPM1-8 channels ion influx characteristics including, enzymatic domain, gating, ion permeability, function, SOCE interaction and pharmacologyName:TRPM1TRPM2TRPM3TRPM4TRPM5TRPM6TRPM7TRPM8
Genes (8): TRPM2 TRPM5 TRPM4 TRPM1 TRPM7 TRPM8 TRPM3 TRPM6
